Paper: PMC13501706
Gene lists read by software from the paper's tables and supplementary files (Rummagene). Names were converted to human gene symbols, whatever the organism studied; row order is not kept.

Column: 12967_2026_8402_MOESM6_ESM.csv--gene
Genes (164): FSTL3 TRIM58 HBG1 DERL3 SRGN TPM2 HBB SMS RBP4 GPC3 KRT19 APOD PLAGL1 PEG3 ISLR CXCR4 CCL4 PKIB H4C3 TAC3 MBNL3 TYROBP GATA3 IGFBP7 HGF ABI3BP PTPRF C1S HMGN2 TFPI2 TNFSF10 GLUL HPGD PSG9 C7 PHACTR2 BEX3 CTSS RBP1 SELENOP DNMT1 JCHAIN IL33R TUBA1B PAPPA2 CYP19A1 CD52 DLK1 GZMA COL6A1 HBM PSG4 CD74 RORB SNCA COL17A1 BGN FLT1 IL32 BTG1 NASP CD2 COL1A1 PRG2 CCL5 ALAS2 CD79A SPARCL1 TGM2 IL2RG PSG6 DCN SLC25A39 TCEAL9 EBI3 TOP2A NUSAP1 QSOX1 TPM1 EGFL6 APOE IGFBP2 NKG7 CCL3 PLPP3 COL1A2 HBA2 LUM APOC1 CTSD PTPRC HMGB1 HLA-DRA VGLL1 IGFBP3 C1R EPB41 FXYD3 CSH2 BNIP3L CGA LGALS14 PALMD IGFBP1 AIF1 SERPING1 CFD GDF15 H2AZ1 STMN1 HMGB3 SSR4 DAB2 HEXB FYB1 SPP1 XAGE3 DIO2 PSG2 HTRA4 DKK1 MZB1 LVRN HMGB2 XBP1 HTRA1 HAND2 PTN MFAP5 ISM2 ZFP36L2 HLA-DPA1 MT2A PSG5 MATN2 IGFBP5 CD83 NR4A2 SMAGP LDHB IGFBP6 COL6A2 C1QB HLA-DRB1 PEG10 HBG2 SLC25A37 NOTUM IER3 COL3A1 IGFBP4 HLA-DPB1 LYZ SEC11C HEMGN PAGE4 HBA1 BTG2 THY1 GH2 PSG1 HLA-G PSG3 PRL

Column: 12967_2026_8402_MOESM7_ESM.xlsx-PCD_signatures-Autophagy
Genes (221): PRKCQ SH3GLB1 CASP1 WDR45B CD46 SIRT1 GAA MBTPS2 PARP1 MAP2K7 WIPI1 ATG4D RB1CC1 CTSB FKBP1B GOPC ULK2 EIF4G1 TP53 GABARAPL2 NRG2 BAG3 ATIC BNIP3 ERBB2 ATG2A MAPK9 RUBCN NLRC4 EIF4EBP1 CCR2 KLHL24 AMBRA1 ERO1A CANX MAP1LC3B TP63 TUSC1 CDKN1B BNIP1 ITGA6 FKBP1A ARSA SPHK1 ERN1 CALCOCO2 ULK1 NAF1 CDKN2A PRKAB1 NPC1 NKX2-3 RHEB HSPA8 TM9SF1 ITGB1 FAS FOXO3 RGS19 HSP90AB1 GRID2 RAB11A ITGB4 ATG9B ATG3 ATF6 CAPNS1 CASP8 ATG16L2 WDR45 CXCR4 MAPK1 HSPB8 ATG7 HGS BAX ATG4A GRID1 SERPINA1 ARSB RAB33B DDIT3 CAPN2 MTMR14 TP73 MAP1LC3C IL24 NFKB1 NCKAP1 RACK1 TSC1 VAMP3 BAK1 P4HB SIRT2 ATF4 HDAC1 SPNS1 PEA15 KIF5B RPTOR CTSD PTEN PIK3C3 DNAJB1 APOL1 DNAJB9 USP10 GAPDH PEX14 CASP4 LAMP2 HIF1A CHMP2B RAB7A EDEM1 BIRC6 PEX3 GABARAPL1 RPS6KB1 CAMKK2 GNAI3 PRKCD ATG4C CHMP4B ATG101 ATG2B EIF2S1 EEF2K PINK1 ATG12 SQSTM1 RAC1 CFLAR DAPK2 BECN1 ZFYVE1 BAG1 ARNT VEGFA CX3CL1 ATG13 ULK3 IRGM PRKAR1A CDKN1A BCL2L1 ATG16L1 CLN3 MLST8 RELA IKBKE NFE2L2 ATG9A IFNG RB1 IKBKB DIRAS3 TMEM74 MAPK8IP1 RAF1 MYC MAPK8 UVRAG BNIP3L EGFR ITGA3 NRG1 EIF2AK2 HDAC6 CTSL DRAM1 STK11 EEF2 NBR1 CAPN1 HSPA5 DAPK1 DLC1 RAB1A GABARAP ST13 PRKN VAMP7 NRG3 MAP1LC3A ITPR1 ATG5 PIK3R4 MTOR FOXO1 MAPK3 VMP1 TNFSF10 WDFY3 SUPT20H FOS TSC2 PPP1R15A TBK1 PTK6 CASP3 ATG10 ATG14 FADD CAPN10 RAB24 CCL2 ATG4B PELP1 SESN2 BCL2 RAB5A EIF2AK3 SAR1A NAMPT BIRC5 LAMP1 WIPI2 TP53INP2 BID

Column: 12967_2026_8402_MOESM7_ESM.xlsx-PCD_signatures-Cuproptosis
Genes (17): GCSH DLST FDX1 LIAS SLC31A1 GLS SLC25A3 DLD DBT ATP7A CDKN2A PDHA1 DLAT MTF1 ATP7B LIPT1 PDHB

Column: 12967_2026_8402_MOESM7_ESM.xlsx-PCD_signatures-Extrinsic_apoptosis
Genes (488): GDF15 CASP3 ABL1 NOX4 FAIM GSTP1 IRF3 BOK IL2 BAK1 PRKDC MYC IFNG PRKN CXCL12 STK11 PTK2 STAT1 FGF2 CDKN1B CASP1 CD80 PROC SQSTM1 NOS3 TNFRSF10C ROCK1 IFI6 MKI67 MTOR NTRK2 FLT3 CASP2 FADD ESR1 SPTAN1 SFPQ SFRP2 CCAR1 ELANE CCND1 C1QBP HP SRC ESR2 LYN BRCA1 CD69 BIRC2 HSPA1A NRAS PSEN1 UNC5A TNFRSF1A ALB MAPK1 MAP3K7 EZH2 RIPK3 BCL2L12 STK4 CCND3 YWHAH CYCS NOL3 SERPINE1 CASP10 TNFRSF12A CCNA2 DFFB CAV1 TNNI3 SIAH1 PEA15 MMP2 AKT1 LGALS3 MMP9 IL3 SOD1 NTRK1 CREBBP RB1 RHOA CTNNB1 CDKN1A PAK2 PTPA NRG1 BIRC6 PTPN13 PCSK9 IL15 PIDD1 FASN IKBKB TRAF2 IL6 TNF PLAUR CCR6 CASP5 CASP7 CSF3 CCNB1 SUMO1 TNFSF13B SMAD7 NDUFS4 DAPK2 EIF2S1 FASLG IFNA1 FGFR3 HMGCR BECN1 BCL2L1 APEX1 F7 GSK3B CD8A YAP1 IL4R NPM1 MYCN CDK5 RIPK1 CAT TGFA CFLAR HTRA2 MDM2 SIVA1 PAWR NOTCH1 CDK4 CYLD FGFR2 RPS6KB1 HSP90AA1 XBP1 CRADD CASP8AP2 BID AR DAB2IP CXCL2 DNAJA3 VDAC1 CDH1 OLR1 YWHAG FAS GADD45B PIM1 ARFGEF2 CD27 TRAF1 PPARG IGFBP3 HLA-DRB1 NOS1 UNC5B XIAP IL17A P2RX7 NFKB2 SP1 JAK2 TNFSF11 MEF2A ITGAL GDNF FCMR DAXX FCER2 CHEK1 TP53 PPP1R13B RARA DFFA TIMP1 STK3 CXCL8 JAK1 CXCR4 PRF1 DIABLO NFKBIA F10 FANCD2 TNFRSF10D PTPRC SOD2 G0S2 PTPN11 ITGAM EGF RFFL CSF2 ERBB3 PTEN MAPK14 ABCB1 CLU PI3 TP63 FGFR1 FAF1 MET EGR1 F5 IL10 HSPB1 FOXP3 HTT CDKN2A HMOX1 BCL2L11 TNFRSF21 SMPD1 ACIN1 CREB1 KITLG MAP2K4 VCAM1 IER3 ABCC1 MOAP1 TMBIM1 HMGB1 PDPK1 DAPK1 CCL2 PTK2B HDAC9 EDN1 CD40LG CCL3 ATR CASP6 TFPI BAD CDK1 TNFSF12 APP FOS RNF34 LTBR PRPF8 LMNA MAPK10 ZC3H12A TNFRSF11B ATG14 TNFRSF25 TLR4 JUN PRKCQ FOXO3 IAPP RET BCL10 TOP1 TNFRSF8 CDK2 GZMB PLG GCG MAPK9 CASP14 STAT5B GAPDH PDCD1 E2F1 VIM GADD45A CASP8 INS CD4 IRS1 ICAM1 ERBB2 PRKCZ HGF BRAF HRAS IL7 BCL2L10 TNFRSF10B CASP12 IGF2 YWHAQ EGFR TRADD PIK3C2A ACE FOXO1 EIF2AK3 SHC1 PERP RB1CC1 TET2 CD36 CCR5 S100A9 PML BMP2 SMAD2 CASP9 MYH6 MAP2K1 TP73 SFRP1 HIF1A BCAP31 DDX3X DDIT3 TLR3 CAPN1 NOS2 IL2RA FN1 CD40 F9 CD274 MAPK3 LCN2 PCNA AIFM1 LEP TIMP3 GSN MCL1 TRIAP1 YWHAZ TNFAIP3 PMAIP1 ACHE BCL2L2-PABPN1 STAT6 BCL2L2 PTGS2 DNM1L BDNF SPP1 NRP1 BAG3 KIT PRNP DUSP19 HSP90AB1 PAK1 AGER DAPK3 RAC1 ATG5 ANXA1 NFKB1 PIK3R1 PRKCA SIRT1 VHL CDC25C WWOX ANXA5 ULK1 BMP4 IL24 MAPK8 THBS1 HIPK2 BAG6 TRAF5 NR3C1 SERPINC1 CCL5 BIRC7 STAT3 H2AX CXCL5 SFTPD RELA ALOX5 BNIP3 KRAS NLRP1 CHUK CRP NFE2L2 BCL2L14 IL1B SELL TGFBR1 TNFRSF10A IFI27 ITK MPO F3 ITGB1 MLKL SET IL18 HSPA4 BBC3 IRF1 NR4A1 SOCS3 EPO TLR2 IL9 PIK3CA KRT18 ITGAV IGF1R TNFSF10 TMBIM4 TXN IL1A CXCR3 VEGFA BAX NGFR NLRP3 TNFRSF1B TERT MAP3K5 CTLA4 BCL2A1 NUMA1 IL13 NGF GSK3A PPARA CHEK2 RAF1 PLK1 ENDOG EP300 HSPA5 LCK DEDD BIK PRKAA1 SKP2 BCL2 BFAR SMPD2 PRDX2 MAPT BCL2L15 IFNB1 ATM PRKCI PRKCD DEDD2 CASP4 CDK6 PYCARD BEX3 MALT1 IGF1 BIRC3 DNASE1L3 IL4 F2 ODC1 YWHAE IFIH1 ITPR1 SYK HSPA8 PIK3CG TGFB1 YWHAB MADD CBL BMP6 PHLPP1 IL5 MAP3K14 PARP1 FAIM2 APAF1 KAT5 AVEN F2R BIRC5

Column: 12967_2026_8402_MOESM7_ESM.xlsx-PCD_signatures-Ferroptosis
Genes (255): NR4A1 SRC AQP5 CDKN2A NEDD4L BID CYP4F8 BRD2 OXSR1 EGLN2 AQP8 DCAF7 KLHL24 FZD7 LONP1 CXCL2 PROM2 SELENOS MAP1LC3A GDF15 PANX1 CISD1 TTPA SLC7A5 ATG3 G6PD WIPI2 CHMP6 POR UBC RB1 TP63 CHP1 ENPP2 LYRM1 DPP4 MIOX PIR ULK1 RPTOR JUN MT3 TFR2 TNFAIP3 SREBF2 NF2 GCH1 MUC1 SREBF1 HRAS PRKAA1 OTUB1 SLC2A14 NT5DC2 SOCS1 PEX12 ALOX15B YY1AP1 ATF2 GABPB1 MMP13 ALDH3A2 INTS2 PGD NOX3 ATP6V1G2 MLLT1 IFNG JDP2 CARS1 ALOXE3 TFAP2C ELOVL5 SLC16A1 DUSP1 LAMP2 ULK2 GPAT4 IL1B TGFBR1 TUBE1 HSD17B11 HAVCR1 RELA DECR1 HIC1 ZFP69B YWHAE AQP3 DAZAP1 MTOR GSK3B ATG16L1 HERPUD1 LPIN1 IDH1 CEBPG MTDH TSC22D3 DDIT4 CAV1 SIRT3 PTEN DUOX1 NOX1 ANGPTL7 PRKAA2 USP7 GABARAPL2 ASNS TLR4 MAP3K5 CYBB MT1G KRAS PEX6 FAR1 CISD2 GRIA3 SRXN1 MYB LRRFIP1 TIMM9 NNMT FNDC5 ARRDC3 EIF2AK4 ATG13 DDIT3 HBA1 MTCH1 PEX2 NFS1 LCE2C PEX10 NOX5 CHMP5 SELENOI ATM PLIN2 EPAS1 GABARAPL1 SNX4 FANCD2 FADS2 HELLS ZNF419 PEBP1 NGB FXN ACADSB ACOT1 DRD5 HILPDA TMBIM4 ISCU RGS4 SLC2A3 DUOX2 BRD3 SLC2A8 LIG3 SLC2A6 RIPK1 NQO1 FLT3 CS FH ACVR1B SLC2A12 SP1 SLC2A1 BRDT ALOX12B ATG4D CAPG TXNRD1 CDCA3 PRDX6 ZFP36 POM121L12 FADS1 MAPK9 PEX3 HAMP DRD4 PSAT1 ATG7 GPX2 XBP1 AMN NR1D2 STEAP3 CA9 AEBP2 WIPI1 CYB5R1 TBK1 CDO1 ACO1 CDH1 OSBPL9 NCF2 PCK2 EMC2 PRDX1 ANO6 SLC39A14 VLDLR BMAL1 PML NOS2 CD44 BNIP3 TRIB3 GPT2 LURAP1L TXNIP IL33 BCAT2 EGFR SLC1A4 SETD1B VEGFA BRPF1 SMAD7 MAFG PHF21A STK11 FBXW7 AURKA AGPS HCAR1 MAP3K11 MAPK8 P4HB NR1D1 NRAS SAT1 BACH1 ACSL3 PHKG2 STMN1 PARK7 PTGS2 PLIN4 CD82 SUV39H1 MMD DNAJB6 SCP2 PLA2G6 ALB HNF4A ABCC1

Column: 12967_2026_8402_MOESM7_ESM.xlsx-PCD_signatures-Intrinsic_apoptosis
Genes (492): RAC1 BCL2L2 CDKN1A YY1 GORASP1 CDKN2A FASN CCND1 DNM1L ELAPOR1 CAPN2 STK3 MAPK8 CASP1 VHL VIM BCAP31 YWHAZ HSPA5 FGFR1 FLNC RELA MYBPC3 TMBIM6 HGF AR CTSD BOK VWF LCK KDR STYXL1 HRK HRAS LDB3 SCN5A CDKN3 ABCB1 DSP PAWR CCAR1 ECSCR MDM4 CCNB1 CASP8 XBP1 C1QBP PDCD10 GJA1 CASP8AP2 FOS DDIAS NOS3 NDRG1 BFAR KRAS TET2 PIDD1 BCL2L1 STIM1 ACTA2 GSK3B SUMO1 TP63 TRAF3 TRAF6 SQSTM1 BCL2A1 CD40LG TNFSF10 TNFRSF12A AREL1 ESR1 RIPK2 CD40 CASP5 BIRC5 CHUK BIK DFFA FASLG MMP9 GDAP1 IL3 SPP1 TXN GDF15 DFFB TPM1 HSPB1 FLT3 EZH2 CRADD FOXO1 PRKCD TP53BP2 ALOX5 RPS3 BRAF CDK11B DYSF TIMP1 PML DDIT3 ABCC1 ATM TNFRSF21 CCAR2 FADD BAG1 XIAP XAF1 SHC1 YWHAH DAPK3 BCL2L10 SP1 PPM1D CD69 FAS JAG1 CHEK2 CCL2 STK17B FAF1 LRP2 PRKCI CD274 TNFRSF10B NFKB1 F3 TNFRSF1A NGFR PLEKHF1 BCL2L14 PRF1 CTSB RB1 DYNLL1 DAPK1 HSP90AA1 YWHAG TLR4 HTRA2 TP53 MYH7 NOL3 RIPK3 PTPMT1 BRCA2 AATF EGF NKX2-5 PCNA TIA1 NUPR1 CSF2 SH3KBP1 AEN MET EGFR IFNG PPP1R15A SIRT1 E2F1 BCL2 APP DIABLO CTLA4 CASP7 PERP BBC3 EIF2AK2 F2 CYCS GAPDH MOAP1 TNFRSF11B PDCD6IP JUP SMPD1 AVEN BRCA1 MAP3K5 TNF MAPK14 RIPK1 TNFRSF10D ATRAID RAF1 TNFSF11 DAXX CHEK1 CDK4 IL2 SRC STAT5A TRADD CASP4 TERT PIM1 SFN MYL3 IKBKB FHIT PPP1R13L CSNK2A1 API5 MLH1 IL2RA MIP PDCD5 FGFR3 JAK2 BIRC3 HSPA4 MFN2 GSDMD STAT3 NRAS PDCD1 CDC25C SOD2 NQO1 LMNB1 CBLIF NR4A1 MAPK9 PRKD1 EIF5A MCL1 PRKCB MPZ CASP14 CDK1 ENDOG TRIAP1 FGF2 F8 IER3 MMP2 MAPK10 ESR2 PDCD4 MT-CYB MAP3K7 BAX IRS1 NLRP1 SREBF1 PDCD6 MAP2K4 NOTCH1 NAIP BDNF CARD8 NTRK1 ACVR1 CAST RASGRP1 ACHE PPP1R13B IGF1R CASP6 CD4 CDK6 TMEM43 CUBN MYH6 GDNF YWHAQ ATG5 DAPK2 MADD PPARG SOD1 H2AX FUT2 BAG3 CTNNB1 CREBBP HMGB1 CXCL8 HIPK2 IL15 CSE1L BCL2L11 BMF TAFAZZIN ALB HINT1 S100A9 GSDME BAG6 BCL2L13 GSN PCSK9 ACTC1 MAPK11 FGFR2 LIM2 PAK2 TNFRSF10A CASP2 YWHAE IL10 YAP1 TLR2 CAV3 F9 PRPF8 BIRC6 CXCR4 WWOX STK11 STAT1 HSPD1 BCR SIVA1 SLC25A4 BID TCN2 JUN SEPTIN4 CD27 PRKN TAF6 TNNT2 KLHL9 CCNA2 IL1B IL6 TP53AIP1 NR3C1 ADA ANXA5 RPS6KB1 BIRC2 IFI27 RARA FOXO3 PTEN F5 TP73 MAP2K1 CFLAR MKI67 PRKCA STK4 DSG2 PMAIP1 IL13 BAD SOCS3 TCN1 CBL MAP3K1 SOS1 CADM3 CAV1 PTK2 SPHK1 PPIA IRF1 AKT1 NGF LAMP2 ACIN1 PLK1 TRAF2 TOP1 RNF7 CAAP1 TNFRSF1B EP300 CASP9 PTPN11 F10 TGM2 HMOX1 TNFAIP3 ERBB3 TLR3 TNFRSF25 PIK3CG PIK3R1 IL4 PSEN1 DES PTPN13 CIAPIN1 BCL6 ATP1A1 BNIP3L HSPA1A CREB1 HSP90AB1 CASP3 TNFSF12 MEF2A IER3IP1 F11 NOS2 IRF3 PTPA INS TSC2 BIRC7 VCP LMNA ATF2 CARD16 HIF1A CDK5 BNIP3 PARP1 EPO JAK3 VEGFA APAF1 CDK2 PTGS2 PKP2 IL5 GZMB IL24 UACA RNASEL PYCARD PIK3CA CDH1 TGFB1 SNCA CDKN1B VDAC1 MDM2 CASP10 CXCL12 BECN1 IKBKG MAPK1 NPM1 MAPT OPTN PEA15 ITPR1 AKT2 BCL10 ICAM1 ACTN2 DMD AIFM1 NFE2L2 ERBB2 MAPK3 OPA1 SYVN1 IFNA1 TNNI3 KRT18 ERN1 AKT3 RET PRKCE TTN YWHAB JAK1 FOXP3 HDAC9 LGALS3 TRAF1 ATR MAPK8IP1 IGFBP3 KAT5 CSNK2A2 BMP6 LGALS1 KIT BAK1 MTOR TNFRSF10C BMP4 MYC STK24 IGF1 CLU HDAC1 TNFSF13B ABL1 NFKBIA CAT

Column: 12967_2026_8402_MOESM7_ESM.xlsx-PCD_signatures-Necroptosis
Genes (489): H1-5 PRSS1 HSPA1B MKRN1 ANXA1 PABPN1 KRT5 UBC STUB1 HNRNPM TRAF5 RPL26 YWHAG LARP1 NGFR RIPK2 LGALS1 NQO1 RPL7A NPM1 MYL6 IDH2 SLC25A13 RPL15 BBC3 TUBB4A TUBB4B PITPNA MYH9 BRD4 AFP TRPM7 TCOF1 TRIM28 CALM2 RNGTT CHL1 DNAJA2 IVNS1ABP KRT18 XRN2 UVRAG ACTB GNLY TPM3 FNDC5 SVIL CEP170 RPS23 STAT3 PRKN PAK1 HPRT1 IGF2BP3 DIRAS3 PADI4 DIABLO SLC25A1 VIM PYCARD MAPK14 IKBKB YWHAE MYC TNFRSF10A IGF2BP1 KRT9 RPS13 DSTYK EEF2 CAD XBP1 KRT14 DDX17 PNKD RALBP1 UBE2L3 LRP1 HNRNPA2B1 PGAM5 CASP2 TNFRSF1B TUBA4A IPMK PANX1 JAK1 MIB2 TNFRSF25 NRIP1 VCP RCN1 GJB1 ADAMTSL4 RPS27 ARHGEF2 CTSL CCT3 RPL12 ITPK1 RPL11 TAB1 KLHDC10 BDNF ACVR1B PSMA3 SHARPIN SIRT2 FIP1L1 AP2B1 RPS20 CCT6A GSN RPL13 MAP3K7 UBE2D3 MIF SP1 CALM1 SIRT6 APC MYH14 HOOK1 XRCC6 PAWR MEFV DNAJA1 HSPA1A S100A6 BECN1 CASP10 RPS29 TBK1 PELI1 PIKFYVE VDAC2 IQSEC1 TUBB6 MVP RPL3 TSC2 IL1A KRT16 FASN HMOX1 ATG5 SMN1 KIAA1191 ATF4 SOAT1 FUS ELAVL1 VIL1 RPS3 FKBP1A AURKC ZNF7 LITAF FLT3 COPS2 SKP2 KLF6 CAPZA1 LAMP2 RPL35 TP53 CLTC CADM1 HGF PRKAA2 NFE2L2 TRPC6 SIRT5 BCL2L1 SLC30A9 TCP1 HMGB1 AFG3L2 SOX17 HNRNPH3 UHRF1 CYP3A4 DDX3X CPSF6 NAT2 GPX4 LRRFIP2 CFLAR EPAS1 EIF4EBP1 CYLD KRT1 OPTN CLEC7A TRAF3 SRSF1 RPS14 PTEN HNRNPF ATAD3A DRD2 EEF1A1 TICAM1 KRT86 IL4 HSPA4 TNFSF10 C6 CERK CBL MAPK1 GJA1 KIF11 PGLYRP1 HSP90AA1 MPP1 RPL10A PYGM PLK1 SIRT3 SMN2 EIF2A SLC25A10 TANK CXCL1 MAPKAPK2 SLC39A7 CALM3 S100A10 HSPA5 CASP8 IL24 CHUK SLC25A5 AHR RANBP2 ASIC1 FLOT1 PDIA4 KRT7 CCT8 CTSH MYO5A CCNT1 AIFM2 SRC C9 MYO1C IDH1 UGDH TGFBR1 CTSD PTGES3 LGALS3 RPS26 DAPK1 RPS12 S100A4 EIF4B RPS24 TARDBP NFAT5 ATP2A1 MMP13 BCLAF1 PFKL USP22 RARG PRKAA1 ESR2 HNRNPL TNF IDO1 TAB3 TET2 MPRIP COPB2 KHDRBS1 DNM1L IRF3 TNFRSF8 RPS16 SNRPE BAG2 TPM1 SF1 TRIM24 NSUN2 PLEC HNRNPU AGFG1 NOD2 CUL4A MAPK8 FAS PRDX1 TNFRSF10B BRAF BIRC3 HSPA8 PCBP1 RPL4 COPA RPL5 FMR1 COXFA4 TNFAIP3 HSP90AB1 BANF1 PRPS1 BID CDKN2A AURKA SLC25A37 HSPD1 MAPK3 RPLP2 MERTK NFS1 RIGI SERTAD1 BCL2 ID1 TP63 NUCLEOLIN CTSS TLR3 CNBP LEF1 TNIP3 KRT6A MYO6 TNFRSF1A AHSG NFKBIA CPSF3 HNRNPA1 EMD CXCL5 C20orf204 DDX5 GSDMD SPATA2 RNF31 IL37 FASLG RELA KRT8 FLNC ULK1 PKM BAP1 KRT2 TNIP1 TNIP2 RPL22 OTULIN UCHL1 RPL13A ACHE SGK1 MLKL RPL9 TP53I3 STK38 RPS19 ZBP1 SFPQ XRCC1 SLC16A1 AIFM1 RIPK3 MAP1B XIAP NOX4 PCM1 CHMP1A FLII C5 HNRNPH1 CD74 UBR2 RPL27 MTOR LTBP1 IRAK1 NFKB1 TIMM50 IFNB1 ACTC1 PPM1B CD40LG EGR1 PPP1CB PRPF8 IKBKG FLOT2 BIRC2 TAB2 AVEN TUFM AXL FNDC4 PARK7 RPS17 PDLIM7 FPR1 BMI1 SNCA RPS6 EZH2 NUP214 TYRO3 TPM2 XRCC5 RB1 HSPA9 NLRP3 AIM2 TUBA1B MRPS12 TRAF6 HIF1A RBCK1 TXN GSK3A CHMP4B KRT19 TNNT2 METTL3 CASP6 CD274 IFNG CCT5 PSMC4 OGT CDC7 G6PD GOSR1 PKP2 PDCD6IP TRAF2 CDK9 STING1 SYNCRIP CALU TRADD RIPK1 BAX RPS10 SQSTM1 EGFR BNIP3 EIF2AK3 TNFRSF21 GBE1 AGO2 IKBKE C7 KL CCL2 PTPN6 HTRA2 CLINT1 PINK1 CASP1 SLC25A6 RBMX PABPC1 SFTPA1 CDC37 RPL7 SSBP1 DYNLL1 RIOK1 FAP PPP1R3G PARP1 TLR4 FADD TNFSF12 DPEP1 RPL23A CTSB KRT10 GSK3B BUB1B TUBA1C MAP1LC3A AP2S1

Column: 12967_2026_8402_MOESM7_ESM.xlsx-PCD_signatures-Pyroptosis
Genes (338): UTS2 VCAM1 IRGM GPER1 ATG7 CHMP6 P2RX7 CAPN1 USP47 UBE2D3 H2BC14 BRCC3 ADORA2A H2BC4 BIRC2 OSM JUN TLR3 GBP5 BCL2 CXCL8 NLRC4 CD14 TP53 PRF1 BAX TLR8 FPR2 HUWE1 H2AJ NCR1 H2BC17 TUBB6 VIM SEC22B PKM H2AC19 PRMT5 TRIM24 DPP9 NEDD4 H2AC4 DPP8 LYST ANXA1 CTSV DUOX1 MPEG1 H3C4 H4C3 PRDM1 TRIM31 CRTAC1 IRF1 POP1 BHLHE40 ORMDL3 IL27 FNDC5 GZMA USP24 SIRT1 FGF21 BIRC3 H4C8 H3C14 TNFSF13B CHMP1A MAP3K7 MRE11 HDAC6 ICAM1 CASP5 POLA1 NOS1 STXBP3 NLRP1 PIF1 TRIM21 CLEC5A PRIM2 NINJ1 AGER FNDC4 MUC20 IRF2 PAK2 NFE2L2 APAF1 H2AZ1 TFAM GZMB H3C6 CPTP CHMP2B DPEP1 PCSK9 H3-3B HTRA1 RBBP4 NLRX1 PECAM1 ELAVL1 VTN EEF2K MEFV UCP1 ZNF532 NFS1 CDK9 IFIH1 H3-3A IL13 EGFR USP8 NAIP YWHAZ H3C13 H3C12 SEZ6L2 MYD88 SUZ12 TXNIP SERPINB1 RAB5A BRD4 CGAS H4C12 DDX3X ERP44 DNMT1 H2BC10 GSDMB CSNK1A1 AIM2 CHMP4A PTEN MELK APIP H2AC18 ATG3 CTSG ALK H2BC5 CHRFAM7A CHMP3 PKN2 VPS4B PTGS2 NLRP7 GSTO1 CASP9 TLR9 IFI16 RNF103-CHMP3 GSDMA PDCD6IP PANX1 FADD BAK1 CASP8 NOS2 SESN2 H3C11 TRPM2 TET2 IRAK3 MST1 H2BC26 H2BC6 MLKL NEK7 E2F4 H2BC21 SETD7 ELANE H2BC11 H4C9 GSDMD MALT1 ZDHHC1 IL36G MKI67 BHLHE41 TCEA3 CHMP7 H4C15 H3C15 BNIP3 PYCARD H3C8 H3C10 ZBP1 PRKN TP63 H2AX FOXP3 ATF6 DNMT3B PARP1 H3C1 VPS28 CYCS BSG METTL3 CARD8 CASP6 BST2 CEBPB AKT1 H2AC7 GJA1 NLRP6 H4C16 GLMN TNF GSDMC H2AC8 CASP1 NFKB1 H4C2 H2BC8 APOE NLRP3 H2BC15 IL18 ASIC1 MMP1 H3C3 GSDME LY96 CD274 CHI3L1 H4C1 RIPK3 CEP55 METTL14 ACE2 USF2 YWHAE SDHB PRTN3 LRPPRC IL1RN GSK3B EED H2BC9 IL32 H2AC20 VDR PGF ANXA2 TFAP2A GBP1 CHMP4C IL1A RIPK1 TLR2 TREM2 H4C14 DNMT3A H2BC12 PTPN11 CASP3 BTK ADORA2B DRD2 KIF23 H2AC14 IKBKE CAMP EPHA2 APOL1 IL1B IRF3 H2BC1 H3C7 H2AB1 ADORA3 SNIP1 MAPK14 DHX9 IL13RA2 STING1 POLA2 CASP4 TREM1 H3C2 PYDC2 NLRP9 NLRP13 STXBP2 SCAF11 SLC30A7 CHMP4B FOXO3 SLC16A4 H2BC7 NR1H2 ABL1 BECN1 LOC102724334 CHMP2A MDM2 H4C5 STK4 H2AC6 TRAF6 EZH2 RBBP7 PRIM1 H4C6 CDC37 STAT3 HSP90AB1 H2BC3 NDUFA13 SIGLEC14 IL18BP UBE2D2 IL36B H4C4 HMGB1 SUGT1 TSLP ANO6 H4C11 H2AZ2 IKZF1 SQSTM1 UBR2 H2BC13 H4C13 FMR1 SMIM1 HSP90AA1 ADORA1 PPARG
